Paper: PMC5893371
Gene lists read by software from the paper's tables and supplementary files (Rummagene). Names were converted to human gene symbols, whatever the organism studied; row order is not kept.

Column: NIHMS941150-supplement-1.pdf-7-PC1
Caption: were rPfCSP-specific as determined by ELISA and twelve Abs were selected for additional analysis (**Supplementary Fig. 1a**)
Genes (3): PCSK5, PCSK7, PCSK9
